Paper: PMC5581086
Source: Rummagene, which extracts columns of genes from supplementary tables. Genes are given as human symbols even where the study used another organism, and not in the table's order.

Column: oncotarget-08-52975.nxml--Gene
Caption: of mtDNA genome, six SNPs met the selection criteria for the validation stage (Table **3**)  Screening predisposed mtDNA variations through solexa sequencingND1ND2CO2ATP6ND4
Genes (5): C2 MT-ND2 MT-ND1 MT-ND4 MT-ATP6
